Paper: PMC5415944
Gene lists read by software from the paper's tables and supplementary files (Rummagene). Names were converted to human gene symbols, whatever the organism studied; row order is not kept.

Column: onc2016391x2.xls-Hyper_Top2000-promoter
Caption: Click here for additional data file
Genes (156): IFT38, COL9A3, CACNG1, LTBP4, CFAP46, CRIP2, NOS1AP, UTF1, ARHGEF5, GSX2, OPLAH, RPL24, RTL8B, PRPS1, PITX3, KIRREL3, IHO1, USP29, TNFRSF13B, NR0B1, TNNI3, FAM153A, ZNF454, DMRTA2, RPL10, NUDT10, PRDM12, PRKACG, JAM3, CHRDL1, BRI3, TP73, TMEM47, FTMT, TUNAR, USP2, CNTNAP5, UAP1L1, EBF3, NADK, MSL3, WNT2, PLPP2, MED18, LHX5, SRMS, LRCOL1, LHX2, HNF4A, TRA2A, DOCK8, NTM, GPRASP3, TCP11, TMA16, SIGLEC7, CCL25, TMEM179, NLRP9, OR4A15, ANGPTL2, PCDHB6, FOXP1, CPOX, RAF1, ZBTB16, BGLAP, SCML2, SLCO1A2, SCG5, TGIF2LX, ANHX, FAM163A, H1-7, ETV7, FAM107A, QTGAL, EIF5A2, HOATZ, MICU2, IQSEC1, PXDN, PCLAF, MAOA, ATP5F1A, GBX2, ZNF880, HOXA6, CDH4, SAMD3, PCDH19, DPPA2, G6PC3, ZNF513, FAM90A10, ITGA8, INSYN1, KCNG2, PCGF1, SLC1A4, NPY5R, CMIP, KCNV1, CARNS1, SLC25A43, UFSP2, FMN1, EDA, NPB, RPS6KA2, ISM2, TM6SF2, PLXNB3, KIFC3, EEF1AKMT2, APEX2, OXT, NPAS4, CA2, EFS, CILP2, KCNN2, IRF4, FHL1, ESX1, GDI1, SMS, DIO3, SPEG, WDR45, FADD, COASY, RBFOX1, CA10, RRAGB, MAPK15, FOXL1, CCDC180, GNL3L, DMPK, GRIK3, POU3F1, THBS4, FEM1A, MSX2, CNKSR2, SLC35A2, LRRC10B, GALNT9, LHX3, ADRA1D, SUPT16H, FBXL18, KRT9, SLITRK2, NAA20

Column: onc2016391x2.xls-Hyper_Top2000-exon
Caption: Click here for additional data file
Genes (168): NUDT10, CPLX1, EBF3, HGFAC, AP2A1, GSX2, SLC35D3, FOXL1, INSYN1, FAM107A, SLC8A2, CCDC27, SCNN1D, SLC6A18, PLXNB3, EFS, PXDN, SHISA7, PCSK1N, HCFC1, THBS2, RECQL4, ZXDA, IRX2, NR0B1, CA10, FCER2, CRB2, C17orf75, DNAH2, WWC3, LRP5, TNNI3, PLXND1, ZBTB46, OXT, PLA2G4F, HOATZ, SLC1A4, RRAGB, TMEM151A, FCGR3A, DLX2, PRDM16, MAPK7, SDS, SSTR5, THBD, ADRA1D, SLC35A2, UAP1L1, COMP, RTL8B, SEZ6, ASAP3, MSL3, POU4F1, PRPS1, SAMD3, H2BC11, ACR, MSX2, MYLK, TMEM47, ARX, MAOA, TREX2, HOXC6, LHX5, SIPA1, WDR45, CDC50B, CCDC177, ARPP21, BCL11B, OR4A15, NPRL3, KIAA0513, ULK1, MIB2, RBFOX1, SPTB, IHO1, POU3F1, CRIP2, PAX1, TDRD10, ISLR2, DLGAP2, MPRIP, CRYGN, KCNV1, DISP3, CA9, H1-7, ALDH1L1, HHIPL1, SIGLEC7, GNL3L, B3GALT6, CFAP61, ANO1, PLXNA3, SEMA5B, KCNN2, CPXM1, NEO1, PTK6, CACNA1S, SPTBN4, HAGHL, TP73, ADCY8, CACNG1, BCR, RPS6KA2, NLRP7, ESX1, INSR, CLEC11A, DMWD, RASD1, AFF3, CFAP46, SLC5A10, YJEFN3, FAM171A2, KLF4, APOLD1, VWA5B1, ASTL, LTK, CLCN5, DIO3, SNX31, CHRDL1, SIX6, LRRC10B, SLC25A43, TCERG1L, C2CD4A, ACOX2, PEAK3, GPIHBP1, SLCO1A2, FGFRL1, AMER3, ZNF536, CNTN2, DOCK3, PCDH19, SAMD14, ISM1, ZIC2, KCNK12, SYT8, PRKACG, ZMYM3, GALNT9, TAFA5, NMRK2, GRIN2D, VWC2, OSCAR, WDR37, ELAVL3, MAGI2, ZNF835

Column: onc2016391x2.xls-Hyper_Top2000-intron
Caption: Click here for additional data file
Genes (502): FGF18, GAS2L2, JPH4, CDC42EP5, HCFC1, ALOX5, TIAM1, KIF19, SHPK, KAZN, CDH22, GATA6, MED24, BORCS8-MEF2B, MED18, ASAP3, KSR2, CASR, CCDC88B, KALRN, ZNF454, SORCS2, CFAP74, LTBP4, PCSK6, PDE11A, CTNNA2, FKBP5, MYOT, INF2, PXDN, USH2A, TEX14, MAP2, CR1L, LSP1, MAPK7, RIN3, IHO1, LHX6, SORCS1, MED13, RYR3, ZDHHC4, ZNF521, NDUFB2, DNAH10, CCL25, LGI1, MACROD1, PLXDC2, GLYR1, MSL3, RCSD1, COL9A3, COL13A1, TET1, MAP3K14, MLC1, VWC2, ARHGAP26, GNPTG, ETV6, MGMT, QTMAN, RIMBP2, CD244, TESC, FLYWCH2, GATA4, GFRA2, AUTS2, POLR3A, BORCS5, LBX2, SCUBE1, DNAJC1, MOV10L1, PTPRJ, THSD4, DLGAP2, BRI3, CPQ, CUX1, SLC4A8, OPHN1, DNAJC2, RNF103-CHMP3, AOAH, RAB5C, APLF, FAM186A, ADGRA1, LSAMP, TJP2, ABAT, OSBPL5, SPPL2B, CEP112, TP73, CFAP299, WDR86, ZNF438, NTSR1, HIP1R, PLXNA3, CHD5, TACC2, ODF2, RPS6KA2, DDX52, PDK3, IQSEC1, NPR3, PNPLA7, SLC9A3, LRCH1, RASGEF1A, EPS15L1, SLCO3A1, OPRD1, NR3C2, IFNL4, KRT3, RAP1GAP2, OCA2, HYDIN, ESPN, CDH23, BMF, ABTB2, DNAJC6, WWOX, NKAP, ZNRF3, PIAS1, PRDM12, LHFPL4, NADK, ELN, BPTF, SMARCD3, NOVA1, TYW1, BCL7A, LARP1, LRRC74A, KIF1A, WAPL, NPC1L1, FGF13, BRF1, FHL1, TMEM143, IL17RB, CRIP2, HECW2, BEGAIN, TTYH1, CDH15, NLRC3, GPC1, SLC29A4, ZNF423, SPECC1, CA5A, BCL11B, INA, DIP2C, PDE7B, NLRP2, D2HGDH, KCNH8, CAPN9, SPAG16, ATP6V1B1, ACVR1, TGFBR3, LNPEP, NEBL, LARGE1, MADCAM1, PLS3, EBF3, UXS1, ALK, C14orf93, EFNA5, JAM3, PDPR, PCDH11Y, RASL12, RGS7, ECEL1, CBX7, SLC13A5, RAI14, CDH8, STX8, SULF2, MORC1, TMTC1, HCLS1, CARMIL1, TENM2, SLITRK2, CAPN15, DMRT1, SUPT3H, FOXP1, HSD17B12, TBC1D1, MYBPC2, SEPTIN10, ELFN1, SLC25A29, BRD9, CNTNAP2, PHF21B, EXOC3L4, MOB2, SIPA1, SCARF1, DAAM2, ITGA1, VPS35L, CTCFL, ALPL, SLC44A5, TBC1D22A, AIFM1, MARCHF1, CDH4, KCNQ3, FLT1, JAKMIP3, BICDL1, ADAMTS2, ZFYVE28, CTBP2, CTTNBP2, SH3KBP1, MIGA2, GRIP1, FAM120C, ANKRD11, SYNDIG1, RBFOX3, SV2B, CHST1, IL17D, STX1A, BCOR, TNFRSF14, SHANK2, KLHL29, BPIFB1, ADAMTS6, CACNA1I, NEK11, SUCLG2, PDCD1, SLC60A1, RADIL, GALNT9, MCF2L, MMEL1, SPTBN1, CHLSN, PRDX2, CACNA1C, PDZD2, PLA2G2C, ABI2, CACNA1D, RASAL1, FAM9C, ADARB2, SYT17, SNX12, KCNQ1, SPOCK1, RIT1, PDE1C, ATP11A, CADM2, PSD3, TJP3, SHROOM2, RPS6KL1, DENND4A, CACNA2D4, FCRL2, SDK1, NAV2, PRKD1, CLYBL, GNL3L, TTC39B, PIP5K1C, BCO1, PCBP3, EIF4G3, DNAH5, NTM, STAT3, PHF8, CFAP77, IFFO1, PMF1-BGLAP, ATG4A, FAM178B, STAP1, SLC4A7, DIPK1A, ABCD1, NEO1, GNAL, ATP5F1A, DENND4B, BMP6, ASCC1, TRPC4, MOK, VIT, BNIP2, STK32C, RIMS1, TM6SF2, SFTPB, ARHGAP15, KIFC3, USP2, CACNA2D3, MDGA2, KNDC1, RALGPS1, LHX3, PALLD, KCNAB2, SDK2, LMF1, FGF14, RCOR3, INPP5A, CACNA1H, SLC9A9, OLFM2, CSMD2, GNAQ, MTUS2, RASGEF1C, SLCO5A1, DENND1A, PLPBP, DLG2, MINK1, CA2, ATXN7L1, ZAN, PGAP2, KCNK3, CHMP6, GLIS1, CACNA1B, TNRC6B, IWS1, PRDM16, RAB37, KIRREL3, FHAD1, SUFU, NTNG2, ARHGEF4, MTMR7, MICU2, FAM20C, ITGA8, RNF150, CA10, ATF3, UBASH3A, ARID2, LUZP2, NEURL1B, DMD, LRRC4C, ANKS1B, TEX101, QTGAL, CYB5R3, SPMAP2, NTRK3, DPH6, CIBAR2, PLCB1, MCC, P2RX7, ANKRD30BL, SLC16A9, AMOT, CNGA3, SNX8, ZNF468, TRHDE, UBE2G1, WWC3, CCDC33, SYN3, SND1, GPNMB, IRF4, SLC6A3, CAMTA1, KCNN3, SLC1A4, NAPG, TGM6, CPT1A, NRXN1, IGSF21, HDAC4, KLC1, TAFA5, PAX6, TERT, PRKCA, SHLD1, ZBTB46, CRYAA, MELK, SYT7, CDK5RAP2, CNOT1, PARP6, UNKL, MAOB, LLGL1, TMEM47, MLLT10, CACNA1A, KIF6, FBN3, APTX, SLC41A2, FCRL5, GFPT2, PITX3, SAMD8, NSMF, UST, BABAM1, ENTREP2, KDM4B, RHPN2, CELF5, CYP19A1, RGS6, ACYP2, CDH13, TRMT10A, GABRR1, ZDHHC19, MYO7A, SPINK4, ADAM9, NOS1AP, LRRK2, NVL, FGF1, CASK, REPS2, SLC71A2, LPIN2, CYP2U1, N4BP2, CACNG2, ZC3H8, AXDND1, THRB, BTNL9, REDIC1, WDR45, ITGA11, EEF1AKMT2, DAB1, GPRASP3, CEP85, RILPL1, MYH14, THBS4, PXMP4, DUSP22, ZNF143, DDR2, COL19A1, FBXW10, TNK2, LONRF3, KIAA1217, HSH2D, PPEF1

Column: onc2016391x2.xls-Hypo_Top2000-promoter
Caption: Click here for additional data file
Genes (127): EPRS1, AMT, ZC3H12B, RARG, PHETA2, SLFN12L, IL20RA, ANTKMT, PRR18, SLC26A5, B3GNT2, FBRSL1, DPM3, PRDM12, PCDHGB1, TIGD5, SSTR5, TMEM47, ARPP21, NGEF, ZNF415, TSC22D3, MRGPRE, FEZF2, RBM46, CNTN4, HIF3A, DIRAS1, RGMA, SLC75A1, NRBP2, OVOL1, GNA13, C2CD4D, RIPOR1, PROZ, FAM110C, CHRNA4, GNAS, ELAVL3, IQCF6, TRIM71, SPEG, CNOT6, CRISPLD2, LRRC32, LRRC20, PDCD11, ABRAXAS2, NTRK2, RPL19, NPPB, HMX1, HTR1B, PLXNA3, MTHFD1, RAB11FIP4, LRFN1, CACNA1C, BHLHE22, TCIM, LHX5, TSN, PIEZO2, MTNR1B, FBXL3, MYO1C, IRX2, FGF12, PCDH19, DHRS4L2, TSLP, DMRT3, CHST5, TENT5B, MID1IP1, SOX8, BCOR, ZNF671, CACNG3, SPHKAP, MTA1, TPM1, SLC16A11, OPCML, PMP22, RABL6, HASPIN, DMD, GNB1, ZMYND10, COL9A3, TRIL, EIF1AX, ULK2, NPBWR1, MAFB, PLXNB3, RBMXL2, CAMTA1, KDELR2, F2RL3, BHLHE23, FAM50A, ACADL, ADCY1, ALDH1A2, CACNA1H, FAIM2, GIPC3, SFMBT2, LPCAT1, SYN1, CIMAP3, SOX11, RNF212, C1orf94, CITED1, CHP2, GRIK3, ISL2, PTF1A, PDHA1, KCNAB2, AHR, TRPM5, DCAF4L1

Column: onc2016391x2.xls-Hypo_Top2000-exon
Caption: Click here for additional data file
Genes (154): PPEF1, POU4F1, MUC2, COL22A1, SHANK1, CATSPER1, B3GNT6, C1orf94, NTRK2, KCNG1, SPATC1, CITED1, KCNH2, ZNF843, SLC16A11, F2, HOXC13, SOX11, NRG2, AHR, LRFN1, ADAM32, RGMA, APOD, CACNA1B, MPP2, HS6ST2, VAX1, FAM43B, TLX2, PTF1A, BHLHE23, CARMIL3, CLEC11A, SLC23A2, CNTN2, TDRD10, TMEM176B, CAMTA1, OR2C3, RBP3, IQCF6, TSLP, CACNG3, TRIL, TCIM, ZNF415, IL17C, ARHGDIG, ELAVL3, BRD9, SCML4, CHRNA4, PHETA2, FGD1, NRROS, C8A, INTS1, TMPRSS6, KLHDC7B, NRXN2, SETD1B, PCDH11X, KCNQ1, EPS15L1, BCAP31, ARHGEF15, NKX2-3, FAIM2, ZNF671, KIF4B, MTNR1B, KNDC1, ARHGEF10, HK3, ALDH1A2, PLXNA2, PITPNM2, PGF, RAMP3, F2RL3, ZFPM1, ISLR2, SLC75A1, LHX5, GATA5, CELF3, ANOS1, DSCAML1, MECP2, SSBP4, HCFC1, OCA2, KCNAB3, SLC25A42, RBMXL2, VSIG10L, BHLHE22, ARPP21, FAM3A, HTR1B, PLXNA3, HUWE1, SLC5A11, RNF113A, FAAP20, COLEC11, ADAM12, GRIA1, AMT, PCDHGB1, DYNC2I2, GSC2, DCAF4L1, CAMTA2, GRIN1, ARSI, TSC22D3, CIITA, CELF5, TRIM71, FGF12, ARHGAP9, KAZALD1, FAM110C, DCC, ZNF516, NPPB, NRAP, PRDM16, KIAA1614, TIGD5, RASL10A, HMX1, UNCX, CACNA1H, ANTKMT, RNF212, ATP13A2, NRP2, MYH9, HSPA2, ECEL1, NLRP10, SLIT1, HASPIN, CATSPERT, PRR18, LHX2, TMEM47, CPAMD8, RGS11, NEU4, MAFB

Column: onc2016391x2.xls-Hypo_Top2000-intron
Caption: Click here for additional data file
Genes (555): LSM12, AGPAT4, ACTA2, TNKS, SPEF2, TMEM108, RAD54B, ZCCHC17, CIMAP3, IL1RAPL1, ADAP1, GALNT17, EVX1, CACNA1B, TSPAN4, VWA3B, SLIT3, USP36, ZNRF3, NFATC2, CHD9, MICU2, TIAM1, GABRG3, FAM90A1, ALK, CACNA1D, ZBP1, GALNT9, MED23, ALDH7A1, MISO1, SLC8B1, ZFP2, WNT9A, RBM6, NRG2, OSBPL5, GALNT10, SDK1, DOCK11, FLOT2, GBF1, DPY19L2, PDHA1, OLA1, CHP2, SBNO2, FOXO3, KCNAB2, TESMIN, COL26A1, A2M, FLT3, LINGO1, JAZF1, ARSG, PMP22, POU6F2, DPF3, COL9A3, MNX1, CD247, DIP2A, CECR2, NFATC3, ADRA1D, PSMB5, CELF5, SMIM35, GAB1, ARFGEF1, PRKN, CHST3, CDH15, STARD9, GNG4, SLC22A23, GREB1, IRF4, CAMTA1, RASGEF1A, KCNJ6, DIPK2B, CITED1, RAB35, ANO10, SMYD2, DHFR, RABGAP1L, SH3KBP1, RAP1GAP2, ZNF486, SMARCA4, GNAL, RGMA, SAMD12, NEK5, DIAPH2, RAP1B, FAM219A, PLXDC1, ADAM12, ME1, PTPRT, TIMM17B, FCHO1, ABAT, ABCC4, ACOT9, VWA3A, ZNF467, OR8U8, MECOM, NTSR1, SYT12, ITGA9, DLGAP3, HDAC4, ZDHHC14, POLR3H, TASOR, IGSF21, SEPTIN6, FGF12, ST6GALNAC3, TSNARE1, SBF2, CDK14, GSG1L, CACNA1H, DMD, BRD8, ELMO1, SSBP4, ONECUT2, CNGA1, NRXN2, SDSL, MEI1, ZFPM1, FEZF2, CYP27C1, OPCML, CCDC7, EIF4E3, DMRT3, SPHKAP, CFAP77, GNG7, FAM184B, RYR3, TENM1, SEPTIN14, NRXN1, PCDH11X, SV2C, POMC, HCFC1, NUCKS1, CCDC154, BTLA, LPP, PSMD4, RAB11FIP1, SYN1, TBC1D9, CACNA2D2, PCSK5, CEP112, CXCL13, PALM, DSCAM, ALPK1, NUDT21, CADM1, ARHGAP45, GRAMD4, PRDM5, ANKRD18A, MCF2L, NLRP7, MR1, TMPRSS9, DIDO1, SOX8, PIK3CB, CCDC33, FAM194C, CCS, PLXNB3, CNPY1, PDGFRA, UNC13B, OR2L13, USH1C, CUX2, PRSS57, RPS6KA2, RIMKLA, L3MBTL4, UNC13A, ALKAL1, RADIL, TAB3, CCDC183, CLNK, ZBTB46, PRDM12, CFAP221, ZNF415, SAMD11, CHD5, TECPR2, GRIP2, LAIR1, LCMT1, RFTN2, LTBP1, TMEM176B, NALF1, PROZ, ABL2, KLHL27, KCNMA1, RALY, MYOCD, PELI2, NKD2, ADD2, DIP2C, SARDH, PAX7, SLC23A2, CD177, PDSS2, SP7, DDX19B, LMTK1, GAREM2, MAPK4, RGS12, PRDM16, STAU2, UMODL1, MATN2, ISL2, PLCH2, KIAA1217, PSKH1, DNAAF3, MYO1D, BCOR, PEX6, NOXA1, CACNA2D3, DIAPH1, LPAR1, MAEA, SLC31A1, EVA1C, TDRD10, CNTN4, GRID2IP, FAM81A, SCRT1, NAV2, GRHL1, TPRN, ANKS1B, CYP2W1, ATP13A4, PRMT8, EYA4, ZNF423, ATP6V0A4, BRSK2, LRMDA, RGS20, RBM10, MS4A10, CCDC38, FHIT, MEGF11, CAMK2B, ADGRB1, ATP10B, TNRC6B, SLFN12L, PTPRS, MOGAT2, LAPTM4B, ACER1, EPHB2, MCUB, THBS2, SLC45A4, UTP20, TENM4, FLT1, ADGRD1, WWOX, NHSL1, RHOF, TWIST2, CHST4, FAM162A, ENO4, DNAH10, SPICE1, PRELID3A, MACROD2, DYTN, CBFA2T3, TRPM5, ACADL, ZNF827, CSTPP1, VAX1, ADIPOR2, PCP4L1, SLC11A1, PDE6B, GAD2, POP1, FAM177A1, SCARA3, FAM163A, TTC28, PPP1R13L, RIPOR1, KLF12, FBRSL1, PACS1, GFI1, SORCS2, PABIR2, LMX1B, NRG3, RBM46, NCOA3, MLLT10, ELAVL3, TMCC1, ECEL1, KDM4C, MORN1, NUP42, ATP8B4, TPM1, SHANK2, PHLDB1, LAMA1, ADAM7, HEYL, DENND1A, BGN, DPY30, PTPN4, NF1, MRGPRE, MMD2, SLC46A3, OSR1, CAMK4, PTPRN2, GMPR, KSR2, CNTN6, MYT1L, CDH8, IMMP2L, ALX4, NDST1, LSP1, CPNE2, ATP5MK, AFF3, ZHX2, SLC26A5, DPPA3, IDO2, HPSE2, CALN1, TBL1X, UBE4B, GMDS, NRN1, PRKCQ, A2ML1, WAPL, SLC9D1, EBF3, ANO1, GHR, IRX2, NOTUM, TNNT1, NMRAL1, ZMIZ1, ONECUT1, C1orf159, COBL, HS3ST2, ACSBG1, PGBD5, CELF4, TMEM221, PNPLA7, CUX1, ZNF736, PAH, MYO1G, SAXO1, FOXN3, FBN3, KCNE1, ATP11A, BCAS3, AMPD1, AMT, ISL1, DYSF, GPC3, SLC7A9, PARP8, AFF2, CLMB, MARCHF3, SLC9A3, DPYSL5, DLGAP2, C1QTNF7, NUP155, TNR, BTBD9, KCNT1, ESPN, PRKAG2, ITGAE, GNAS, CDH23, CDH26, ODC1, PNP, GIPC3, ENTREP2, TMEM238, TRAPPC9, TP73, CA10, MYOZ3, SLC66A1, CHRDL1, CFAP46, DSCAML1, HAO1, C1orf94, NOVA2, TRAPPC6A, JAKMIP1, SMG6, ADAMTS2, PALLD, DPP6, DPH5, RARG, TMEM255B, HAUS7, SYNJ1, ASIC2, SLCO5A1, OCA2, RBFOX1, CCDC85C, FCRLA, PDCD11, MYO1C, ATP1A3, SLC12A6, MAPT, HOXD1, IL34, DPP10, PEBP4, SLC38A9, EFCAB5, RAB3IL1, LMF1, MAP3K15, EFR3B, CCDC40, IDH3G, MGMT, SNRPN, CACNA1C, RXRA, PITPNC1, CNTN5, CAMK2A, RAB40C, FAM153A, UHRF1, DNAH3, SLC24A2, MIS18BP1, GNG2, ADARB2, LAMP5, ZNF600, COL4A4, MAP2K5, PACRG, PCBP3, TSPAN14, MADCAM1, COLEC11, EIF4ENIF1, KIF5A, PDE4D, ASXL2, MSI2, CA5A, PAK6, ACAP3, TJP3, NGEF, CAAP1, STK32C, ZNF407, PCP4, DTNA, ANKRD30BL, HPD, GRAP2, TRIM67, TMX3, NAT10, NKAIN1, RENBP, PIP5K1B, ADRA1B, MAP3K13, DHRS4L2, BMP8B, DHRS7C, SYCP2L, PEX16, CR1, TMEM41A, KCNQ1, MOSPD1, SDK2, GRID1, SLC24A4
